Paper: PMC12074640 (part 1 of 3)
Source: Rummagene, which extracts columns of genes from supplementary tables. Genes are given as human symbols even where the study used another organism, and not in the table's order.

Column: elife-101369-supp7.xlsx-TC_121_top-Biocarta
Genes (89): ACSL6, ADAMTS18, ADCY2, ADGRB3, AIF1, ALOX12, ALX1, AP3B2, BACH2, BRINP1, CAMK4, CARTPT, CHRNA9, CNMD, COL2A1, CPLX1, CRMP1, CTNND2, DACT2, ELAVL2, ELAVL3, ELAVL4, ESYT3, FAM43B, FNDC5, FRZB, FZD9, GABRA1, GABRA5, GABRG2, GCK, GLI1, GRM5, HIF3A, IGF2BP1, IGFBPL1, IGLON5, INA, IRAK3, IRS4, KCNC1, KCNIP1, KCNN2, MAGEL2, MAST1, MYOZ3, NCBP1, NEFM, NELL2, NKAIN1, NPY5R, NTSR2, NXPH2, PCDH8, PENK, PKNOX2, PLPPR5, PNMA8B, POPDC1, POPDC3, POU3F2, REN, REXO4, RNF212, SAMD3, SCG3, SHE, SIM2, SLC13A4, SLC6A15, SLC7A10, SOCS1, SOX2, SPSB4, STMN2, STXBP5L, SYT6, TBX1, TDRD10, TKTL1, TMEM130, TMEM151B, TMEM178B, TNMD, TVP23A, YBX2, ZFHX4, ZIC3, ZNF541

Column: elife-101369-supp7.xlsx-TC_121_top-Unnamed_5
Genes (131): ADAMTS18, ADCY2, ADGRB3, AIF1, ALDH1A2, ALOX12, ALX1, AP3B2, APCDD1L, ATOH8, BRINP1, CA3, CARTPT, CCDC85A, CCK, CHRNA9, CNMD, CNTN4, COL2A1, CPEB1, CPLX1, CRMP1, CTNND2, DACT2, DLL3, ELAVL2, ELAVL3, ELAVL4, ELN, EN1, EPHB1, ESYT3, FAM131B, FAM43B, FNDC5, FRZB, GABRA1, GABRA5, GABRG2, GAP43, GAS2, GASK1A, GCK, GDNF, GLI1, GLI2, GNAL, GOSR2, GPC3, GRM5, HIF3A, IGF2BP1, IGFBPL1, IGLON5, INA, IQSEC3, IRAK3, IRS4, ISL1, KCNC1, KCND3, KCNN2, KDM4D, LRRTM2, MAB21L1, MAGEL2, MAST1, MEIOC, MEX3B, MMP21, MSANTD1, MTCL3, MYOZ3, NCBP1, NEFL, NEFM, NKAIN1, NPY5R, NRXN1, NTSR2, NUDT11, NXPH2, NYNRIN, OSR1, PCDH8, PENK, PKNOX2, PLPPR1, PLPPR5, PNMA8B, POPDC1, POPDC3, POU3F2, PRDM13, PRDM6, PRR18, PRRX2, REN, REXO4, RNF212, RTN4R, SAMD3, SCG3, SCUBE3, SHE, SIM2, SIX2, SKIDA1, SLC13A4, SLC6A15, SLC7A10, SMIM17, SOCS1, SOX2, SPSB4, ST8SIA1, STMN2, STXBP5L, SYT6, TAF8, TDRD10, TMEM130, TMEM178B, TMEM88, TNMD, TVP23A, YBX2, ZFHX4, ZNF473, ZNF536, ZNF541

Column: elife-101369-supp7.xlsx-TC_121_top-Cancer_modules
Genes (127): ACSL6, ACTC1, ACTL8, ADAMTS18, ADCY2, ADGRB3, AIF1, ALDH1A2, ALX1, ANKLE1, AP3B2, APCDD1L, ATOH8, BEND4, BRINP1, CARTPT, CCDC85A, CCIN, CCK, CHRNA9, CNMD, CNTN4, COL2A1, CPEB1, CRMP1, CTNND2, DACT2, DLL3, ELAVL2, ELAVL3, ELAVL4, ELN, EN1, FAM131B, FAM135B, FAM163A, FAM171A2, FAM43B, FNDC5, FOXE3, FRZB, GABRA1, GABRA5, GABRG2, GASK1A, GCK, GDNF, GLI1, GNAL, GOSR2, GPC3, GRIN2C, GRM5, HIF3A, IGF2BP1, IGFBPL1, IGLON5, INA, IQSEC3, IRAK3, IRS4, ISLR2, KCNC1, KCND3, KIF17, MAB21L1, MAGEL2, MAPK8IP1, MAST1, MEIOC, MEX3B, MS4A15, MTCL3, NCBP1, NEFL, NEFM, NELL2, NKAIN1, NOS2, NPR3, NPY5R, NR5A2, NTSR2, NUDT11, NXPH2, NYNRIN, OSR1, PENK, PKNOX2, PLPPR5, PNMA8B, POPDC1, POPDC3, POU3F2, PRDM13, PRDM6, PRR18, PRRX2, REN, REXO4, RNF212, SAMD3, SCG3, SCUBE3, SHE, SLC13A4, SLC6A15, SLC7A10, SOCS1, SOHLH1, SPSB4, STMN2, STXBP5L, SYT6, TDRD10, TMEM130, TMEM178B, TMEM88, TNMD, TNNI1, USP44, USP49, ZFHX4, ZIC3, ZNF473, ZNF536, ZNF541

Column: elife-101369-supp7.xlsx-TC_121_top-Chemical_and_genetic_pertubations
Genes (106): ACTC1, ACTL8, ADAMTS18, ADCY2, ADGRB3, AFF2, ALDH1A2, ANKLE1, AP3B2, ATOH8, BEND4, BRINP1, CARMIL2, CARTPT, CCDC85A, CCIN, CNMD, CNTN4, CRMP1, CTNND2, CYP26B1, DLL3, DMRTC2, ELAVL3, ELAVL4, ELN, EN1, FAM135B, FAM163A, FAM171A2, FAM43B, FNDC5, FOXC1, FOXE3, FZD9, GABRA1, GABRA5, GABRG2, GAP43, GASK1A, GCK, GLI2, GOSR2, GPC3, GRIN2C, GRM5, HIF3A, IGLON5, INA, ISLR2, KCNC1, KCND3, KCNIP1, KIF17, MAB21L1, MAGEL2, MAPK8IP1, MAST1, MEIOC, MEX3B, MS4A15, MSANTD1, MYOZ3, NCBP1, NKAIN1, NOS2, NPR3, NPY5R, NRXN1, NTSR2, NXPH2, NYNRIN, OSR1, PDE6B, PENK, PKNOX2, PLPPR5, PNMA8B, POU3F2, PRDM13, PRDM6, REXO4, SCG3, SCUBE3, SHE, SLC13A4, SLC25A53, SLC7A10, SOHLH1, SPSB4, STAG3, STMN2, STXBP5L, SYT6, TDRD10, TMEM130, TMEM151B, TMEM88, TNMD, USP44, USP49, ZFR2, ZIC3, ZNF473, ZNF536, ZNF541

Column: elife-101369-supp7.xlsx-TC_121_top-Unnamed_13
Genes (103): ACTC1, ADAMTS18, ADCY2, ADGRB3, ALDH1A2, ALX1, ANKLE1, AP3B2, ATOH8, BEND4, BRINP1, CARMIL2, CCDC85A, CCK, CHRNA9, CNTN4, COL2A1, CPEB1, CPLX1, CRMP1, CTNND2, CYP26B1, CYP27C1, DMRTC2, DPEP3, ELAVL2, ELAVL3, ELAVL4, ELN, EN1, FAM131B, FAM43B, FNDC5, FOXC1, FRZB, GABRA1, GABRA5, GABRG2, GAP43, GASK1A, GLI2, GNAL, GOSR2, GPC3, GRM5, IGFBPL1, INA, IRS4, KCNC1, KCND3, KCNIP1, KCNN2, MAB21L1, MAGEL2, MATN3, MEIOC, MEX3B, MPO, MSANTD1, MTCL3, MYO6, NCBP1, NEFL, NEFM, NKAIN1, NPR3, NPY5R, NRXN1, NUDT11, NXPH2, NYNRIN, OSR1, PCDH8, PDE6B, PENK, PKNOX2, PLPPR5, POPDC1, POU3F2, PRDM13, PRDM6, PRR18, REXO4, SCG3, SCUBE3, SHE, SLC22A16, SLC25A53, SLC6A15, SOX2, STAG3, STMN2, STXBP5L, SYT6, TDRD10, TMEM130, TMEM178B, TMEM88, TNMD, ZFHX4, ZIC3, ZNF473, ZNF536

Column: elife-101369-supp7.xlsx-TC_121_top-GO_-_cellular_component
Genes (124): ACTC1, ACTL8, ADAMTS18, ADCY2, ADGRB3, ALDH1A2, ALX1, AP3B2, APCDD1L, ATOH8, BRINP1, CARTPT, CCDC85A, CCIN, CCK, CHRNA9, CNMD, CNTN4, COL2A1, CPEB1, CPLX1, CRMP1, CTNND2, CYP26B1, DACT2, DLL3, ELAVL2, ELAVL3, ELAVL4, ELN, EN1, EPHB1, FAM131B, FAM135B, FAM163A, FAM171A2, FAM43B, FNDC5, FOXC1, FOXE3, FRZB, GABRA1, GABRA5, GABRG2, GAP43, GASK1A, GCK, GDNF, GLI1, GLI2, GNAL, GPC3, GRIN2C, GRM5, HIF3A, IGFBPL1, IGLON5, INA, IRS4, ISLR2, KCNC1, KCND3, KCNIP1, KCNN2, LRRTM2, MAB21L1, MAGEL2, MAST1, MEIOC, MEX3B, MTCL3, NCBP1, NEFL, NEFM, NKAIN1, NPR3, NPY5R, NRXN1, NTSR2, NUDT11, NUMBL, NXPH2, NYNRIN, OSR1, PCDH8, PENK, PKNOX2, PLPPR1, PLPPR5, PNMA8B, POPDC1, POU3F2, PRDM13, PRDM6, PRR18, PRRX2, REN, REXO4, RNF212, SCG3, SCUBE3, SHE, SLC13A4, SLC6A15, SLC7A10, SOHLH1, SOX2, SPSB4, STMN2, STXBP5L, SYT6, TDRD10, TMEM130, TMEM151B, TMEM178B, TMEM88, TNMD, TVP23A, ZFHX4, ZFR2, ZIC3, ZNF473, ZNF536, ZNF541

Column: elife-101369-supp7.xlsx-TC_121_top-GO_-_molecular_function
Genes (101): ACTL8, ADAMTS18, ADCY2, ADGRB3, AFF2, ALDH1A2, AP3B2, APCDD1L, ATOH8, BRINP1, CARTPT, CCIN, CCK, CNMD, CNTN4, CRMP1, CTNND2, DACT2, ELAVL3, ELAVL4, ELN, FAM131B, FAM135B, FAM163A, FAM171A2, FAM43B, FNDC5, FOXE3, FRZB, FZD9, GABRA1, GABRA5, GABRG2, GAP43, GASK1A, GCK, GDNF, GLI1, GPC3, GRIN2C, GRM5, GSC, HIF3A, IGLON5, INA, IQSEC3, IRS4, ISLR2, KCNC1, KCND3, KCNIP1, KIF17, LY6K, MAB21L1, MAGEL2, MAST1, MEIOC, MS4A15, MYOZ3, NCBP1, NEFL, NEFM, NKAIN1, NPR3, NPY5R, NRXN1, NTSR2, NXPH2, NYNRIN, OXT, PCDH8, PENK, PKNOX2, PLPPR5, PNMA8B, POU3F2, PRR18, PRRX2, REN, REXO4, RNF212, SCG3, SCUBE3, SHE, SLC13A4, SLC7A10, SOHLH1, SPSB4, STMN2, STXBP5L, SYT6, TDRD10, TMEM130, TMEM151B, TMEM88, TNMD, TVP23A, ZFR2, ZIC3, ZNF536, ZNF541

Column: elife-101369-supp7.xlsx-TC_121_top-Hallmark
Genes (156): ACTC1, ADAMTS18, ADAMTS19, ADCY2, ADGRB3, AFF2, AIF1, ALDH1A2, ALX1, ANKLE1, AP3B2, APCDD1L, ATOH8, BACH2, BEND4, BRINP1, C1QTNF3, CAMK4, CARMIL2, CARTPT, CCDC85A, CCIN, CCK, CEP57L1, CHRNA9, CNMD, CNTN4, COL2A1, CPEB1, CRMP1, CTNND2, CYP26B1, DLL3, DMRTC2, DPEP3, DRAXIN, ELAVL2, ELAVL3, ELAVL4, ELN, EN1, ESYT3, FAM131B, FAM135B, FAM171A2, FAM43B, FNDC5, FOXC1, FOXE3, FRZB, FZD9, GABRA1, GABRA5, GABRG2, GAP43, GASK1A, GLI2, GLUD2, GNAL, GOSR2, GPC3, GRIN2C, GRM5, IGF2BP1, IGFBPL1, IGLON5, INA, IRAK3, IRS4, ISLR2, JAKMIP2, KCNC1, KCND3, KCNIP1, KDM4D, LY6K, MAB21L1, MAGEL2, MAPK8IP1, MATN3, MEIOC, MEX3B, MMP21, MPO, MS4A15, MSANTD1, MSI1, MTCL3, MYO6, NCBP1, NEFL, NEFM, NKAIN1, NOG, NOS2, NPR3, NPY5R, NR5A2, NTSR2, NUDT11, NUMBL, NXPH2, NYNRIN, OSR1, PCDH8, PDE6B, PENK, PKNOX2, PLPPR1, PLPPR5, POPDC1, POPDC3, POU3F2, PRDM13, PRDM6, PRR18, PRRX2, REXO4, RNF175, RTN4R, SAMD3, SCG3, SCUBE3, SHE, SLC13A4, SLC22A16, SLC25A53, SLC6A15, SMIM10L1, SOCS1, SOHLH1, SOST, SOX30, SPSB4, STAG3, STMN2, STXBP5L, SYT6, TAF8, TBX1, TDRD10, TKTL1, TMEM121B, TMEM130, TMEM151B, TMEM178B, TMEM88, TNMD, USP44, USP49, ZFHX4, ZFR2, ZIC3, ZNF473, ZNF536, ZNF695

Column: elife-101369-supp7.xlsx-TC_121_top-Human_phenotype_ontology
Genes (15): CARTPT, CNMD, FAM135B, FAM163A, FAM171A2, IGLON5, IQSEC3, ISLR2, KIF17, MAST1, NTSR2, SLC13A4, SPSB4, TMEM151B, ZFR2

Column: elife-101369-supp7.xlsx-TC_121_top-Unnamed_23
Genes (79): ACTC1, ADCY2, ADGRB3, AP3B2, BEND4, BRINP1, CARMIL2, CCDC85A, CCK, CNTN4, CRMP1, CTNND2, CYP26B1, CYP27C1, DMRTC2, DPEP3, ELAVL2, ELAVL3, ELAVL4, ELN, ELOVL4, EN1, FAM43B, FOXC1, GABRA1, GABRA5, GABRG2, GAP43, GASK1A, GLI2, GPC3, GRM5, IGFBPL1, INA, IRS4, ISL1, KCNC1, KCND3, LHX8, MAB21L1, MAGEL2, MATN3, MPO, MSANTD1, MTCL3, MYO6, NEFL, NEFM, NKAIN1, NPR3, NRXN1, NUDT11, NXPH2, NYNRIN, OSR1, PCDH8, PDE6B, PENK, PIEZO2, PKNOX2, PLPPR5, POPDC1, POU3F2, PRDM6, SCG3, SCUBE3, SHOX2, SIX2, SLC22A16, SLC6A15, SOX2, STAG3, STMN2, STXBP5L, TKTL1, TMEM130, TMEM178B, ZFHX4, ZNF536

Column: elife-101369-supp7.xlsx-TC_121_top-Immunological_signatures
Genes (151): ACSL6, ACTL8, ADAMTS18, ADAMTS7, ADCY2, ADGRB3, AFF2, AIF1, ALDH1A2, ALX1, ANKLE1, AP3B2, APCDD1L, ASGR1, ATOH8, BARX1, BRINP1, CARTPT, CCIN, CCK, CEP57L1, CHRNA9, CNMD, CNTN4, COL2A1, CPEB1, CRMP1, CTNND2, CYP26B1, CYP27C1, DACT2, DLL3, DMRTC2, DPEP3, EID3, ELAVL3, ELAVL4, ELN, ELOVL4, ESX1, ESYT3, FAM131B, FAM135B, FAM163A, FAM171A2, FAM43B, FAXC, FNDC5, FOXC1, FOXE3, FRZB, FZD9, GABRA1, GABRA5, GABRG2, GASK1A, GCK, GDNF, GLI1, GLI2, GNAL, GOSR2, GPC3, GRIN2C, GRM5, GSC, HIF3A, IGF2BP1, IGLON5, INA, IRAK3, IRS4, ISLR2, KCNC1, KCND3, KCNIP1, KIF17, LY6K, MAGEL2, MAPK8IP1, MAST1, MATN3, MEIOC, MEX3B, MPO, MS4A15, MSI1, MTCL3, MYO6, MYOZ3, NCBP1, NEFM, NELL2, NKAIN1, NOG, NOS2, NPR3, NPY5R, NR5A2, NTSR2, NUMBL, NXPH2, NYNRIN, OSR1, OXT, PENK, PIEZO2, PKNOX2, PLPPR5, PNMA8B, POPDC3, POU3F2, PRDM13, PRDM6, PRR18, PRRX2, REN, REXO4, RNF175, RNF212, RTN4R, SAMD3, SCG3, SHE, SIM2, SLC13A4, SLC22A16, SLC6A15, SLC7A10, SOCS1, SOHLH1, SOST, SPSB4, STAG3, STMN2, SYT6, TBX1, TCP11, TDRD10, TMEM130, TMEM151B, TMEM88, TNMD, TNNI1, TVP23A, YBX2, ZFR2, ZIC3, ZNF473, ZNF536, ZNF541

Column: elife-101369-supp7.xlsx-TC_121_top-KEGG
Genes (88): ACTC1, ADAMTS18, ADAMTS19, ADCY2, ADGRB3, AIF1, ALDH1A2, ALX1, ANKLE1, AP3B2, ATOH8, BRINP1, CHRNA9, COL2A1, CPEB1, CRMP1, CTNND2, CYP26B1, DLL3, ELAVL2, ELAVL3, ELAVL4, ELN, EN1, FAM131B, FAM43B, FNDC5, FOXC1, FRZB, FZD9, GABRA1, GABRA5, GABRG2, GASK1A, GLI2, GPC3, GRM5, HIF3A, IGF2BP1, INA, IRAK3, IRS4, KCNC1, KCNIP1, LY6K, MAB21L1, MAGEL2, MEIOC, MEX3B, NCBP1, NEFM, NKAIN1, NPR3, NPY5R, NUDT11, NXPH2, NYNRIN, OSR1, PDE6B, PENK, PKNOX2, PLPPR5, POPDC1, POPDC3, POU3F2, PRDM13, PRDM6, REXO4, RTN4R, SAMD3, SCG3, SCUBE3, SHE, SIM2, SLC6A15, SOCS1, STAG3, STMN2, STXBP5L, SYT6, TDRD10, TMEM130, TMEM88, TNMD, ZFHX4, ZIC3, ZNF473, ZNF536

Column: elife-101369-supp7.xlsx-TC_121_top-Mammalian_phenotypes
Genes (105): ACTC1, ADAMTS18, ADCY2, ADGRB3, AIF1, ALDH1A2, ALX1, ANKLE1, AP3B2, ATOH8, BEND4, BRINP1, C1QTNF3, CARMIL2, CCDC85A, CCK, CHRNA9, CNTN4, COL2A1, CPEB1, CPLX1, CRMP1, CTNND2, CYP26B1, CYP27C1, DMRTC2, DPEP3, ELAVL2, ELAVL3, ELAVL4, ELN, ELOVL4, EN1, EPHB1, FAM131B, FAM43B, FAXC, FNDC5, FOXC1, FRZB, GABRA1, GABRA5, GABRG2, GAP43, GASK1A, GLI2, GNAL, GPC3, GRM5, IGFBPL1, INA, IRAK3, IRS4, KCNC1, KCND3, KCNN2, LHX8, MAB21L1, MAGEL2, MATN3, MPO, MSANTD1, MTCL3, MYO6, NEFL, NEFM, NKAIN1, NPR3, NRXN1, NUDT11, NXPH2, NYNRIN, OSR1, PCDH8, PDE6B, PENK, PIEZO2, PKNOX2, PLPPR1, PLPPR5, POPDC1, POPDC3, POU3F2, PRDM6, PRR18, SAMD3, SCG3, SCUBE3, SHOX2, SIM2, SIX2, SLC10A4, SLC22A16, SLC25A53, SLC6A15, SOCS1, SOX2, STAG3, STMN2, STXBP5L, TMEM130, TMEM178B, TNMD, ZFHX4, ZNF536

Column: elife-101369-supp7.xlsx-TC_121_top-miRNA_targets
Genes (61): ACTL8, ADAMTS7, APCDD1L, BARX1, CARTPT, CCIN, CNMD, DACT2, ESX1, FAM135B, FAM163A, FAM171A2, FAM43B, FOXE3, FZD9, GAGE1, GCK, GDNF, GLI1, GRIN2C, GSC, HIF3A, IGF2BP1, IGLON5, IQSEC3, ISLR2, KCNIP1, KDM4D, KIF17, KPNA4, LRRC14B, LY6K, MAPK8IP1, MAST1, MS4A15, MSI1, NKAIN1, NOS2, NTSR2, OTP, OXT, PNMA8B, PRDM13, PRRX2, REN, RNF212, RTN4R, SLC13A4, SLC6A9, SLC7A10, SOHLH1, SPSB4, SYCP2, SYT6, TCP11, TMEM151B, TNNI1, TVP23A, YBX2, ZIC3, ZNF541

Column: elife-101369-supp7.xlsx-TC_121_top-Unnamed_37
Genes (81): ADAMTS18, ADAMTS19, ADCY2, ADGRB3, AP3B2, BRINP1, C1QTNF3, CA3, CCDC85A, CCK, CNTN4, CPLX1, CRMP1, CTNND2, CYP26B1, CYP27C1, DPEP3, ELAVL2, ELAVL3, ELAVL4, ELN, ELOVL4, EN1, EPHB1, FAM131B, FAM53A, FAXC, FOXC1, FRZB, GABRA1, GABRA5, GABRG2, GAP43, GASK1A, GLI2, GNAL, GRM5, IGFBPL1, INA, IRS4, ISL2, JAKMIP2, KCNC1, KCND3, KCNN2, LRRTM2, MAB21L1, MAGEL2, MATN3, MSANTD1, MTCL3, NEFL, NEFM, NRXN1, NUDT11, NXPH2, OSR1, PCDH8, PDE6B, PENK, PKNOX2, PLPPR1, PLPPR5, POPDC1, POU3F2, PRDM6, SCG3, SCUBE3, SLC10A4, SLC22A16, SLC6A15, SMIM17, SOX2, STAG3, STMN2, STXBP5L, TAF8, TMEM130, TMEM178B, ZFHX4, ZNF536

Column: elife-101369-supp7.xlsx-TC_121_top-Oncogenic_signatures
Genes (38): ACTL8, AFF2, CARTPT, CCIN, CNMD, FAM135B, FAM163A, FAM171A2, FOXE3, FZD9, GCK, GLI1, GRIN2C, GSC, HIF3A, IGLON5, ISLR2, KIF17, LRRC14B, MAPK8IP1, MAST1, MMP21, MS4A15, MSI1, MYOZ3, NOS2, NTSR2, OXT, PNMA8B, RNF212, SLC13A4, SLC7A10, SOHLH1, SPSB4, TMEM151B, TNNI1, TVP23A, ZFR2

Column: elife-101369-supp7.xlsx-TC_121_top-Unnamed_41
Genes (90): ACTC1, ADAMTS18, ADCY2, ADGRB3, ALDH1A2, ANKLE1, AP3B2, ATOH8, BEND4, BRINP1, C1QTNF3, CARMIL2, CNTN4, CRMP1, CTNND2, CYP26B1, CYP27C1, DLL3, DMRTC2, DPEP3, ELAVL3, ELAVL4, ELN, EN1, FAM131B, FAM43B, FNDC5, FOXC1, FRZB, GABRA1, GABRA5, GABRG2, GAP43, GASK1A, GLI2, GNAL, GOSR2, GPC3, GRM5, INA, KCNC1, KCND3, MAB21L1, MAGEL2, MATN3, MEIOC, MEX3B, MPO, MSANTD1, MYO6, NCBP1, NEFL, NEFM, NKAIN1, NPR3, NPY5R, NR5A2, NRXN1, NXPH2, NYNRIN, OSR1, PDE6B, PENK, PKNOX2, PLPPR1, PLPPR5, POU3F2, PRDM13, PRDM6, PRR18, PRRX2, REXO4, SCG3, SCUBE3, SHE, SLC22A16, SLC25A53, SOST, STAG3, STMN2, STXBP5L, TDRD10, TMEM130, TMEM88, TNMD, USP44, USP49, ZNF473, ZNF536, ZNF695

Column: elife-101369-supp7.xlsx-TC_121_top-Unnamed_45
Genes (81): ADAMTS18, ADCY2, ADGRB3, AFF2, ALDH1A2, AP3B2, ATOH8, BRINP1, CARTPT, CCK, CNMD, CPEB1, CRMP1, CTNND2, DLL3, ELAVL3, ELAVL4, ELN, FAM131B, FAM43B, FNDC5, FRZB, GABRA1, GABRA5, GABRG2, GAP43, GCK, GLI1, GRIN2C, GRM5, HIF3A, IGLON5, INA, IRS4, KCNC1, KCNIP1, KDM4D, KIF17, MAB21L1, MAGEL2, MAST1, MEIOC, MEX3B, MTCL3, MYOZ3, NCBP1, NEFL, NEFM, NKAIN1, NPR3, NPY5R, NRXN1, NTSR2, NXPH2, PCDH8, PENK, PKNOX2, PLPPR5, PNMA8B, POU3F2, PRDM13, PRR18, REXO4, RNF212, SCG3, SHE, SLC13A4, SLC7A10, SPSB4, STMN2, STXBP5L, SYT6, TDRD10, TMEM130, TMEM88, TNMD, TVP23A, ZIC3, ZNF473, ZNF536, ZNF541

Column: elife-101369-supp7.xlsx-TC_121_top-Unnamed_49
Genes (126): ACTC1, ACTL8, ADAMTS18, ADCY2, ADGRB3, ALDH1A2, ALX1, ANKLE1, AP3B2, APCDD1L, ATOH8, BEND4, BRINP1, C1QTNF3, CA3, CARTPT, CCDC85A, CCIN, CCK, CHRNA9, CNMD, CNTN4, COL2A1, CPEB1, CPLX1, CRMP1, CTNND2, CYP26B1, CYP27C1, DACT2, DMRTC2, DPEP3, ELAVL2, ELAVL3, ELAVL4, ELN, ELOVL4, EN1, EPHB1, ESYT3, FAM131B, FAM135B, FAM163A, FAXC, FNDC5, FOXC1, FOXE3, FRZB, GABRA1, GABRA5, GABRG2, GAP43, GASK1A, GCK, GLI1, GLI2, GNAL, GPC3, GRIN2C, GRM5, IGFBPL1, IGLON5, INA, IQSEC3, IRS4, ISL1, ISL2, ISLR2, KCNC1, KCND3, KCNN2, KIF17, LRRTM2, MAB21L1, MAGEL2, MAST1, MATN3, MPO, MTCL3, MYO6, NEFL, NEFM, NELL2, NPR3, NPY5R, NRXN1, NTSR2, NUDT11, NUMBL, NXPH2, NYNRIN, OSR1, PCDH8, PDE6B, PENK, PIEZO2, PKNOX2, PLPPR1, PLPPR5, POPDC1, POU3F2, PRDM6, PRRX2, RNF212, SCG3, SCUBE3, SIX2, SLC13A4, SLC22A16, SLC6A15, SLC7A10, SMIM17, SOHLH1, SOX2, SPSB4, ST8SIA1, STAG3, STMN2, STXBP5L, TBX1, TMEM130, TMEM178B, TNMD, ZFHX4, ZNF536, ZNF541

Column: elife-101369-supp7.xlsx-TC_166_top-Biocarta
Genes (23): ANAPC15, CCNF, CHTF18, METTL26, MLST8, MRPL28, MRPS34, NPRL3, NPW, NTHL1, NUBP2, PAQR4, PGP, POLR3K, RMI2, RNPS1, SNRNP25, TBL3, TELO2, THOC6, WDR24, ZNF200, ZNF598

Column: elife-101369-supp7.xlsx-TC_166_top-CG-neighbourhoods
Genes (71): ABCC1, ANAPC15, ANTKMT, ARL6IP1, BAIAP3, BFAR, CAPN15, CCNF, CEP20, CHTF18, CIAO3, CLEC16A, CRAMP1, DNAJA3, E4F1, EARS2, ELOB, FLYWCH2, H1-10, KCTD5, KNOP1, LUC7L, MCRIP2, METTL22, METTL26, MLST8, MPG, MRPL28, MRPS34, NDUFB10, NME4, NMRAL1, NPRL3, NPW, NTHL1, NUBP1, NUBP2, NUDT16L1, PAQR4, PARN, PGP, PKMYT1, PMM2, POLR3K, PRR22, RMI2, RNPS1, RPS2, RPUSD1, RRN3, SLX4, SNRNP25, SYNGR3, TBL3, TELO2, THOC6, THUMPD1, TMEM186, TRAF7, TRAP1, UNKL, WDR24, WDR90, ZC3H7A, ZNF174, ZNF200, ZNF263, ZNF500, ZNF598, ZNF75A, ZSCAN32

Column: elife-101369-supp7.xlsx-TC_166_top-Cancer_modules
Genes (14): ADCY9, BICDL2, CORO7, EMP2, GLIS2, H1-0, IQCK, MRTFB, MSLN, PPL, PPP1R14C, RHBDF1, SMIM22, VASN

Column: elife-101369-supp7.xlsx-TC_166_top-Unnamed_17
Genes (51): ANAPC15, ANTKMT, ARL6IP1, BFAR, CAPN15, CCNF, CEP20, CHTF18, CIAO3, DNAJA3, E4F1, EARS2, ECI1, ELOB, FLYWCH2, H1-10, KCTD5, KNOP1, MCRIP2, METTL26, MLST8, MPG, MRPL28, MRPS34, NDUFB10, NPRL3, NPW, NTHL1, NUBP2, PAQR4, PARN, PGP, PKMYT1, POLR3K, PRR22, RMI2, RNPS1, RPUSD1, RRN3, SNRNP25, TBL3, TELO2, THOC6, TMEM186, TRAF7, TRAP1, WDR24, WDR90, ZNF174, ZNF263, ZNF598

Column: elife-101369-supp7.xlsx-TC_166_top-Chemical_and_genetic_pertubations
Genes (37): ANAPC15, ARL6IP1, BFAR, CAPN15, CCNF, CHTF18, CIAO3, DNAJA3, EARS2, ELOB, FLYWCH2, KNOP1, METTL26, MLST8, MRPL28, MRPS34, NDUFB10, NPRL3, NPW, NTHL1, NUBP2, PAQR4, PGP, PKMYT1, POLR3K, PRR22, RMI2, RNPS1, RPUSD1, SNRNP25, TBL3, TELO2, THOC6, TRAP1, WDR24, WDR90, ZNF598

Column: elife-101369-supp7.xlsx-TC_166_top-Unnamed_21; elife-101369-supp7.xlsx-TC_166_top-Mammalian_phenotypes
Genes (12): ADCY9, CORO7, DNASE1, EMP2, GLIS2, H1-0, IQCK, MRTFB, PPL, PPP1R14C, RHBDF1, VASN

Column: elife-101369-supp7.xlsx-TC_166_top-GO_-_biological_process
Genes (35): ANAPC15, ANTKMT, CCNF, CEP20, CHTF18, E4F1, METTL26, MLST8, MRPL28, MRPS34, NMRAL1, NPRL3, NPW, NTHL1, NUBP2, PAQR4, PARN, PGP, PKMYT1, POLR3K, PRR22, RMI2, RNPS1, RPUSD1, RRN3, SNRNP25, TBL3, TELO2, THOC6, TMEM186, TSR3, WDR24, ZNF174, ZNF263, ZNF598

Column: elife-101369-supp7.xlsx-TC_166_top-Unnamed_33
Genes (66): ABCC1, ANAPC15, ANTKMT, ARL6IP1, BAIAP3, BFAR, CAPN15, CCNF, CEP20, CHTF18, CIAO3, CLEC16A, DNAJA3, E4F1, EARS2, ECI1, ELOB, FLYWCH2, KCTD5, KNOP1, LUC7L, MCRIP2, METTL22, METTL26, MLST8, MPG, MRPL28, MRPS34, NDUFB10, NPRL3, NPW, NTHL1, NUBP1, NUBP2, NUDT16L1, PAQR4, PARN, PGP, PKMYT1, POLR3K, PRR22, RMI2, RNPS1, RPUSD1, RRN3, SLX4, SNRNP25, SPSB3, SYNGR3, TBL3, TELO2, THOC6, THUMPD1, TMEM186, TRAF7, TRAP1, UNKL, WDR24, WDR90, ZC3H7A, ZNF174, ZNF200, ZNF263, ZNF598, ZNF75A, ZSCAN32

Column: elife-101369-supp7.xlsx-TC_166_top-Unnamed_37
Genes (51): ABCC1, ALG1, ANAPC15, ANTKMT, CAPN15, CCNF, CEP20, CHTF18, DNAJA3, E4F1, EARS2, ELOB, ERCC4, KNOP1, LUC7L, METTL26, MLST8, MRPL28, MRPS34, NDUFB10, NMRAL1, NPRL3, NPW, NTHL1, NUBP1, NUBP2, NUDT16L1, PAQR4, PARN, PGP, POLR3K, RMI2, RNPS1, RRN3, SLX4, SNRNP25, TBL3, TELO2, THOC6, THUMPD1, TMEM186, TRAF7, TRAP1, TSR3, UNKL, WDR24, ZC3H7A, ZNF174, ZNF263, ZNF598, ZNF75A

Column: elife-101369-supp7.xlsx-TC_166_top-Hallmark
Genes (102): ADCY9, ALG1, ANAPC15, ANKS3, ANTKMT, ARL6IP1, ATF7IP2, BFAR, BICDL2, BRICD5, CAPN15, CARHSP1, CCNF, CEP20, CHTF18, CIAO3, CLEC16A, COQ7, CORO7, CPPED1, DEXI, DNAJA3, E4F1, EARS2, ELOB, EMP2, ERCC4, FLYWCH2, GLIS2, GNPTG, GSPT1, H1-0, HCFC1R1, IFT140, IFT38, IQCK, KCTD5, KNOP1, LITAF, MCRIP2, METTL22, METTL26, MLST8, MMP24OS, MMRN2, MPG, MRPL28, MRPS34, MRTFB, MSLN, NDUFB10, NME3, NME4, NMRAL1, NPRL3, NPW, NTHL1, NUBP2, PALM, PAQR4, PARN, PGP, PKMYT1, POLR3K, PPL, PPP1R14C, PRR22, PRSS22, PRSS33, RAB11FIP3, RAB26, RAB40C, RHBDF1, RHBDL1, RMI2, RNPS1, RPS2, RPS6KL1, RPUSD1, RRN3, SMIM22, SNRNP25, SPSB3, SYNGR3, TBC1D24, TBL3, TELO2, THOC6, TIGD7, TMEM186, TRAF7, TRAP1, TSR3, TXNDC11, UQCRC2, VASN, WDR24, WDR90, ZNF174, ZNF200, ZNF263, ZNF598

Column: elife-101369-supp7.xlsx-TC_166_top-Human_phenotype_ontology
Genes (28): BAIAP3, BFAR, CCNF, CHTF18, DNAJA3, EARS2, ECI1, ELOB, KNOP1, METTL26, MLST8, MRPL28, MRPS34, NDUFB10, NPRL3, NTHL1, PAQR4, PGP, POLR3K, RMI2, RNPS1, SNRNP25, SPSB3, TBL3, TELO2, TMEM186, TRAP1, WDR90

Column: elife-101369-supp7.xlsx-TC_166_top-Unnamed_49
Genes (75): ADCY9, ANAPC15, ANKS3, CAPN15, CARHSP1, CCNF, CHTF18, CIAO3, CLDN6, CLDN9, COQ7, CORO7, CPPED1, CREBBP, DNAJA3, ELOB, EMP2, FAHD1, FLYWCH2, GLIS2, H1-0, HAGHL, IFT140, IFT38, IQCK, KREMEN2, LITAF, LUC7L, METRN, METTL26, MLST8, MPG, MRPL28, MRPS34, MRTFB, NDUFB10, NPRL3, NPW, NTHL1, NUBP2, PAQR4, PDIA2, PGP, PKMYT1, POLR3K, PPL, PPP1R14C, PRR22, RAB11FIP3, RAB26, RHBDF1, RHBDL1, RMI2, RNPS1, RPS6KL1, RPUSD1, SMG1, SNN, SNRNP25, SNX29, TBC1D24, TBL3, TELO2, THOC6, THUMPD1, TRAP1, TXNDC11, UBALD1, UNKL, USP7, VASN, WDR24, ZNF263, ZNF598, ZNF75A

Column: elife-101369-supp7.xlsx-TC_166_top-Unnamed_55
Genes (46): ANAPC15, ANTKMT, CAPN15, CCNF, CEP20, CHTF18, CIAO3, DNAJA3, EARS2, ECI1, ELOB, KNOP1, MCRIP2, METTL26, MLST8, MPG, MRPL28, MRPS34, NDUFB10, NPRL3, NPW, NTHL1, NUBP2, PAQR4, PARN, PGP, PKMYT1, POLR3K, PRR22, RMI2, RNPS1, RPUSD1, RRN3, SNRNP25, SPSB3, STUB1, TBL3, TELO2, THOC6, TMEM186, TRAP1, WDR24, ZNF174, ZNF200, ZNF263, ZNF598

Column: elife-101369-supp7.xlsx-TC_166_top-miRNA_targets
Genes (6): EMP2, H1-0, PPL, PPP1R14C, RHBDF1, VASN

Column: elife-101369-supp7.xlsx-TC_166_top-Unnamed_63
Genes (82): AMDHD2, ANAPC15, ANTKMT, ATP6V0C, AXIN1, BFAR, CAPN15, CCNF, CIAO3, CLDN6, CLDN9, CREBBP, DECR2, DNAJA3, EARS2, ECI1, ELOB, FAHD1, FAM234A, GDE1, GLYCTK, GLYR1, HAGH, HAGHL, HMOX2, KCTD5, KNOP1, KREMEN2, LUC7L, MAPK8IP3, METRN, MLST8, MMP24OS, MRPS34, NAGPA, NDUFB10, NME3, NMRAL1, NOXO1, NTHL1, NUBP2, PAQR4, PARN, PDIA2, PDPK1, PGAP6, PIGQ, PKMYT1, PMM2, POLR3K, PRR22, PRSS21, PRSS22, RHBDL1, RMI2, RPS2, RPUSD1, RSL1D1, SMG1, SNRNP25, STUB1, SYCP2, TBL3, THUMPD1, TIGD7, TMEM186, TNFRSF12A, TRAP1, TSR3, UBALD1, UBE2I, UNKL, UQCRC2, USP7, WDR24, WDR55, WDR90, ZNF174, ZNF213, ZNF597, ZNF598, ZNF75A

Column: elife-101369-supp7.xlsx-TC_166_top-Oncogenic_signatures
Genes (15): ADCY9, ATF7IP2, BICDL2, CORO7, DNASE1, EMP2, GLIS2, H1-0, IQCK, MRTFB, PPL, PPP1R14C, RHBDF1, SMIM22, VASN

Column: elife-101369-supp7.xlsx-TC_166_top-Unnamed_67
Genes (67): ALG1, AMDHD2, ANAPC15, ANTKMT, ARL6IP1, CAPN15, CARHSP1, CCNF, CEP20, CHTF18, CIAO3, CLDN6, CLDN9, COQ7, DEXI, DNAJA3, E4F1, EARS2, ECI1, ELOB, ERCC4, FAHD1, FLYWCH2, GDE1, HCFC1R1, IFT140, IFT38, KNOP1, MAPK8IP3, METTL26, MLST8, MMRN2, MRPL28, MRPS34, NDUFB10, NMRAL1, NOXO1, NPRL3, NPW, NTHL1, NUBP2, PAQR4, PARN, PDPK1, PGP, PKMYT1, POLR3K, PRR22, RMI2, RNPS1, RPUSD1, RRN3, SLX4, SNRNP25, STUB1, TBC1D24, TBL3, TELO2, THOC6, TMEM186, TRAP1, TSR3, UQCRC2, WDR24, WDR90, ZNF174, ZNF598

Column: elife-101369-supp7.xlsx-TC_166_top-REACTOME
Genes (57): ANAPC15, ANTKMT, ARL6IP1, BAIAP3, BFAR, CAPN15, CCNF, CEP20, CHTF18, CIAO3, CLEC16A, DNAJA3, E4F1, EARS2, ELOB, FLYWCH2, KCTD5, KNOP1, METTL22, METTL26, MLST8, MPG, MRPL28, MRPS34, NDUFB10, NMRAL1, NPRL3, NPW, NTHL1, NUBP1, NUBP2, PAQR4, PARN, PGP, PKMYT1, POLR3K, PRR22, RMI2, RNPS1, RPS2, RPUSD1, RRN3, SNRNP25, SPSB3, SYNGR3, TBL3, TELO2, THOC6, TMEM186, TRAF7, TRAP1, WDR24, WDR90, ZNF174, ZNF200, ZNF263, ZNF598

Column: elife-101369-supp7.xlsx-TC_166_top-Transcription_factor_targets
Genes (69): ALG1, ANAPC15, ANTKMT, ARL6IP1, BAIAP3, BFAR, CAPN15, CCNF, CEP20, CHTF18, CIAO3, CLEC16A, DNAJA3, E4F1, EARS2, ECI1, ELOB, ERCC4, HAGHL, KCTD5, KNOP1, KREMEN2, METTL26, MLST8, MMRN2, MRPL28, MRPS34, NAGPA, NDUFB10, NME3, NMRAL1, NPRL3, NPW, NTHL1, NUBP2, PAQR4, PARN, PGAP6, PGP, PKMYT1, PMM2, POLR3K, PRR22, RHBDL1, RHOT2, RMI2, RNPS1, RPUSD1, RRN3, SLX4, SNRNP25, SPSB3, TBL3, TELO2, THOC6, THUMPD1, TMEM186, TRAF7, TRAP1, TSR3, UBALD1, WDR24, WDR55, WDR90, ZNF174, ZNF263, ZNF597, ZNF598, ZNF75A

Column: elife-101369-supp7.xlsx-TC_247_top-Biocarta
Genes (14): ALG8, ANAPC15, CLNS1A, COA4, DDIAS, DHCR7, EED, HIKESHI, MRPL21, MRPL48, NARS2, NDUFS8, POLD3, RPS3
